Paper: PMC9628181
Source: Rummagene, which extracts columns of genes from supplementary tables. Genes are given as human symbols even where the study used another organism, and not in the table's order.

Column: 40164_2022_Article_341.nxml--Target
Caption: As of June 2022, there have been 32 clinical trials (summarized in Table **4**)  Current clinical trials of CAR-NK registered on ClinicalTrials.GovCD19MesothelinPSMACD22CD19/CD22NKG2D-LHer2BCMAROBO1CD33CD7MUC1Claudin6CD33/CLL15T4PD-L1
Genes (9): CD19, FOLH1, ROBO1, CD22, MUC1, CD33, CD7, TNFRSF17, CD274
